Paper: PMC8568894 (part 2 of 3)
Gene lists read by software from the paper's tables and supplementary files (Rummagene). Names were converted to human gene symbols, whatever the organism studied; row order is not kept.

Column: 41467_2021_26612_MOESM6_ESM.xlsx-SupplementaryData4-DEgenes_AD1s-GeneName
Caption: Supplementary Data 4
Genes (2430): AARD, AARS1, ABCA12, ABCC3, ABCC4, ABCD1, ABCG1, ABHD12, ABHD17C, ABHD2, ABHD6, ABR, ABRACL, ABTB3, ACAD8, ACADL, ACADSB, ACAT2, ACBD7, ACCS, ACE, ACER3, ACKR2, ACLY, ACP3, ACSL1, ACSL3, ACTL10, ACTMAP, ACTN4, ACTR6, ACY3, ADA, ADAM15, ADAM8, ADAMTS1, ADAMTS20, ADAMTS9, ADAT2, ADCY6, ADGRB3, ADGRE5, ADGRF1, ADGRF4, ADGRG1, ADGRG6, ADGRL2, ADGRL3, ADGRV1, ADIPOR1, ADISSP, ADK, ADNP, ADRB1, ADRB2, ADSL, AFF1, AFF3, AFG2A, AGA, AGGF1, AGO4, AGPAT4, AGPAT5, AGR2, AGRN, AGTPBP1, AGTRAP, AHCYL1, AHCYL2, AHR, AHSA1, AIFM1, AJUBA, AKR1B10, AKR1D1, ALDH16A1, ALDH1A1, ALDH1A3, ALDH1L2, ALDH2, ALDH3A1, ALDH3A2, ALDH6A1, ALG2, ALG5, ALOX15, ALOXE3, ALPK3, ALPL, ALS2CL, ALX4, AMIGO2, AMOTL1, AMPD2, AMPH, ANAPC1, ANAPC11, ANGEL1, ANGPTL4, ANKRD10, ANKRD22, ANKRD27, ANKS6, ANO7, ANO9, ANTXR1, ANXA1, ANXA11, ANXA7, AOPEP, AP2A1, AP3M1, AP3S1, AP4M1, APCDD1, APEH, APIP, APLF, APLN, APMAP, APOL3, APOO, APRT, APTX, AQP1, AQP3, ARAP2, ARAP3, ARC, ARF4, ARF6, ARG2, ARHGAP24, ARHGAP26, ARHGAP28, ARHGAP32, ARHGAP35, ARHGAP4, ARHGAP42, ARHGEF11, ARHGEF12, ARHGEF16, ARHGEF19, ARHGEF28, ARHGEF3, ARID1A, ARID1B, ARID3A, ARK2N, ARMC10, ARMC12, ARMC5, ARMH1, ARNT2, ARRB2, ARRDC2, ARRDC3, ARSA, ARSD, ARSI, ARSJ, ARSK, ASAH1, ASB9, ASL, ASMTL, ASNS, ASPHD1, ASRGL1, ASS1, ASXL3, ATAD2, ATCAY, ATF7IP, ATOX1, ATP13A4, ATP1A1, ATP1A2, ATP1B1, ATP1B3, ATP2A2, ATP2A3, ATP2B1, ATP2B4, ATP2C1, ATP2C2, ATP5MC1, ATP6AP2, ATP6V0B, ATP6V0E2, ATP6V1F, ATP7B, ATPAF1, AUTS2, AVIL, B2M, B3GAT1, B3GAT3, B3GNT3, B3GNT5, B4GALNT3, B4GALT3, B4GALT4, B4GAT1, BAG1, BAIAP2, BAIAP2L2, BAK1, BAMBI, BANF1, BARX2, BBS10, BBS2, BCAM, BCAS1, BCHE, BCL2, BCL3, BCL6, BCL9L, BCOR, BEND6, BEST3, BEST4, BFAR, BIRC3, BLNK, BLTP3A, BLVRB, BMAL1, BMAL2, BMF, BMP1, BMP5, BOK, BOLA3, BORCS7, BPNT2, BPTF, BRI3BP, BUD23, C11orf24, C12orf56, C12orf75, C1QBP, C1QL4, C1QTNF2, C1orf115, C1orf122, C1orf174, C1orf198, C1orf21, C20orf96, C2orf76, C3orf52, C3orf62, C5AR1, C8orf33, C8orf74, C9orf152, C9orf72, CA11, CAB39L, CABLES2, CACHD1, CACNA1D, CACNA2D1, CACNB3, CACYBP, CADM2, CADPS, CADPS2, CALCOCO2, CALCRL, CALHM2, CALM1, CALU, CAMK2A, CAMK2B, CAMK2D, CAMKV, CANX, CAPN1, CAPN9, CAPRIN2, CAPS2, CARMIL1, CASK, CASP2, CASZ1, CBFA2T2, CBLL1, CBR3, CBS, CC2D2A, CCDC124, CCDC14, CCDC141, CCDC159, CCDC3, CCDC6, CCDC74A, CCDC9, CCDC9B, CCK, CCL22, CCN1, CCN5, CCNC, CCND1, CCNG1, CCNI2, CCPG1, CCT4, CCT7, CCT8, CD276, CD2BP2, CD320, CD44, CD55, CD58, CD82, CDC14A, CDC25B, CDC42BPG, CDC42EP3, CDC42EP4, CDC42SE2, CDH1, CDH18, CDH3, CDH7, CDHR2, CDK14, CDK16, CDK6, CDKN1B, CDKN2B, CDKN2D, CEACAM16, CEBPD, CEBPZOS, CEMIP, CENATAC, CEP135, CEP83, CEP85, CETN2, CFAP144, CFAP45, CFAP73, CFAP97, CFP, CHCHD1, CHCHD10, CHCHD2, CHCHD6, CHD1L, CHD4, CHID1, CHKA, CHML, CHMP3, CHMP4C, CHN2, CHPF, CHPT1, CHRD, CHRM1, CHRM3, CHRNA2, CHST11, CHST2, CHSY3, CIAO2B, CIAO3, CILP2, CIMIP2B, CINP, CIROZ, CISD1, CISH, CKS1B, CKS2, CLCF1, CLCNKA, CLDN12, CLDN4, CLDN8, CLGN, CLIC1, CLIC4, CLPTM1L, CLSTN1, CMAS, CMC2, CMIP, CMTM7, CNDP2, CNIH3, CNKSR1, CNKSR3, CNOT12, CNPY3, CNTN1, CNTN5, CNTNAP1, CNTRL, COA4, COASY, COBL, COBLL1, COG1, COL12A1, COL14A1, COL16A1, COL17A1, COL23A1, COL4A4, COL5A2, COL6A2, COL7A1, COL9A2, COLEC12, COLGALT1, COMT, COMTD1, COPE, COPS3, COPS8, COPZ1, COQ7, CORO1B, CORO2A, COX14, COX16, COX6B2, CPE, CPEB4, CPPED1, CPSF1, CPSF2, CPT1A, CPTP, CR2, CRB3, CREB3L2, CREB3L4, CREB5, CREG1, CRELD2, CRIM1, CRIP2, CRISP3, CRISPLD2, CRLS1, CRNKL1, CROCC, CSDC2, CSGALNACT1, CSKMT, CSMD3, CSNK2A2, CSPG5, CST3, CTBP2, CTDSP1, CTDSP2, CTDSPL, CTH, CTNNA1, CTNNA2, CTNNB1, CTNNBIP1, CTNND1, CTSL, CTSO, CTSV, CUEDC2, CUTC, CUX1, CUX2, CUZD1, CXADR, CXXC4, CYB5A, CYB5D1, CYB5R1, CYC1, CYP19A1, CYP1A1, CYP2D6, CYP3A5, CYP4B1, CYP4F12, CYP4V2, CYP4X1, CYP51A1, CYRIB, CYSRT1, CYTH2, CYTH3, DAB2IP, DBI, DCBLD2, DCUN1D5, DCXR, DDAH2, DDIAS, DDN, DDOST, DDR1, DDRGK1, DDT, DDX18, DDX24, DDX60, DDX60L, DEGS1, DELE1, DENND10, DENND1C, DENND2B, DERL3, DESI1, DESI2, DFFA, DGKA, DGKE, DGKZ, DHCR24, DHCR7, DHODH, DHRS13, DHX36, DIPK1A, DIPK2A, DISC1, DISP1, DKK1, DLG1, DLG2, DLG3, DLGAP4, DLX1, DLX3, DLX4, DMAP1, DMD, DMPK, DNAH1, DNAH3, DNAH6, DNAJB11, DNAJB5, DNAJB9, DNAJC22, DNAJC3, DNAL1, DNAL4, DNALI1, DNASE1L2, DNER, DNM1L, DNM2, DOCK11, DOCK4, DOCK8, DOK4, DOK6, DOK7, DOP1B, DPAGT1, DPM3, DPP3, DPY19L2, DPY30, DSP, DST, DUOX1, DUOXA1, DUS1L, DUSP10, DUSP2, DUSP4, DUSP5, DUSP6, DYRK2, DZIP3, E2F5, EAF2, EARS2, EBPL, ECE2, ECHDC2, ECI2, ECT2, EDEM2, EDNRA, EEF1AKMT2, EEF2K, EEPD1, EFCAB12, EFHC1, EFHD1, EFNA3, EFNA5, EGF, EHBP1, EIF1AY, EIF1B, EIF3I, EIF4EBP1, EIF5A, ELAPOR1, ELAPOR2, ELAVL1, ELF1, ELL, ELL2, ELMOD1, ELN, ELOC, ELOVL2, ELOVL5, EMC4, EMC7, EMD, EMG1, EMP1, ENC1, ENOPH1, ENPEP, ENPP1, ENTPD6, ENTPD8, ENTR1, EPAS1, EPB41L4B, EPB41L5, EPC1, EPC2, EPHA2, EPHA4, EPHA5, EPHA6, EPHB3, EPHB4, EPHX1, EPHX2, EPN1, EPN3, EPRS1, EPS15L1, EPS8L1, EPS8L2, EPS8L3, ERBB2, ERBB3, ERBB4, ERCC2, ERF, ERLIN1, ERMAP, ERN1, ERO1B, ERP29, ERP44, ERRFI1, ERV3-1, ERVMER34-1, ESR2, ETNK2, ETNPPL, ETV1, ETV4, ETV5, ETV6, EVI5L, EVL, EXPH5, F2RL1, FADS1, FADS3, FAF1, FAH, FAIM, FAIM2, FAM107B, FAM111A, FAM120C, FAM131B, FAM13B, FAM167A, FAM174A, FAM174B, FAM177A1, FAM216A, FAM3A, FAM43A, FAM81A, FAM89A, FAM8A1, FARP1, FARSB, FASN, FASTKD2, FAT2, FAT4, FAXC, FBH1, FBL, FBXO22, FBXO32, FBXW4, FDFT1, FDPS, FES, FGD4, FGF13, FGFR1, FGFR3, FHDC1, FHL2, FIGN, FIS1, FITM2, FKBP14, FKBP1A, FKBP2, FKBP4, FKBP5, FLNA, FLNB, FLRT3, FMNL3, FMO5, FOLH1, FOXA1, FOXP1, FRAT1, FREM1, FRMD4B, FRMD6, FRMPD1, FRMPD2, FSTL3, FTH1, FURIN, FYTTD1, FZD7, G3BP2, G6PC3, GAA, GABRA3, GADD45G, GAL, GAL3ST2, GAL3ST4, GALNT10, GALNT12, GALNT18, GALNT2, GALNT7, GALT, GAMT, GAPVD1, GARIN1A, GART, GASK1B, GBP5, GCAT, GCDH, GCM1, GCNT2, GCSH, GDI1, GDPD1, GDPD3, GDPD5, GET3, GFOD1, GFPT1, GGT1, GHITM, GHR, GIGYF1, GINM1, GINS3, GJB1, GJB4, GJB5, GLA, GLB1L2, GLCCI1, GLI3, GLIS2, GLRX, GLRX2, GLT8D1, GLUL, GLYATL1, GMCL1, GMPPA, GMPR, GMPS, GNA14, GNAI1, GNAL, GNG11, GNMT, GOLGA2, GOLGA4, GOLIM4, GOLT1B, GOT1, GOT2, GPAT3, GPER1, GPLD1, GPN3, GPNMB, GPR20, GPR63, GPS1, GPT2, GPX2, GRAMD1C, GRAMD2B, GRB7, GREB1, GREB1L, GRIA2, GRID2, GRIK2, GRK4, GRPEL1, GRPEL2, GSAP, GSDMD, GSN, GSPT1, GSR, GSTA3, GSTA4, GTF2IRD1, GTF2IRD2, GTF3A, GTPBP3, GUCY1A2, GUCY2C, GYS1, H2AZ1, HADHB, HAGH, HAGHL, HAP1, HAUS6, HBEGF, HBQ1, HDAC1, HDAC7, HDAC9, HDIP1, HEBP1, HECTD3, HELZ2, HEPACAM2, HERC5, HERPUD1, HES1, HES6, HES7, HEXIM1, HEYL, HGF, HHAT, HHIPL2, HID1, HIF1A, HIF3A, HIVEP3, HK2, HLF, HMCN1, HMGCR, HMGCS1, HNF4G, HOMER1, HOOK3, HOXB13, HOXB2, HOXB3, HOXB4, HOXB5, HOXB6, HOXB8, HOXB9, HOXC10, HOXC4, HPDL, HPRT1, HPS1, HPX, HR, HS1BP3, HS2ST1, HS3ST3B1, HS6ST1, HSD17B10, HSD17B12, HSD17B13, HSD17B4, HSD17B7, HSF4, HSH2D, HSP90AB1, HSP90B1, HSPA13, HSPA5, HSPB7, HSPD1, HSPE1, HSPH1, HYKK, HYOU1, IARS1, ICAM3, ICAM5, ID1, ID2, ID3, ID4, IDH1, IDI1, IER5, IFFO1, IFFO2, IFNGR2, IGSF3, IGSF8, IGSF9, IKBKB, IL11, IL11RA, IL17RA, IL17RE, IL1R1, IL1RN, IL20RA, IL3RA, ILDR1, IMPA2, IMPDH1, IMPDH2, INAVA, INF2, INPP5J, INTS3, INTS6L, INTS7, IPO5, IPO8, IQANK1, IQCB1, IQUB, IRF1, IRF2BP2, IRF2BPL, IRS1, IRX5, ISCA1, ISCA2, ITGA1, ITGA11, ITGA2, ITGA3, ITGA5, ITGA7, ITGB1, ITGB4, ITGB5, ITGB8, ITPKB, ITPR1, ITPR2, ITPRIP, IZUMO1, JADE1, JAGN1, JAKMIP2, JAM3, JDP2, JMJD1C, JOSD1, JPH1, JRK, JUNB, JUP, KANSL1, KANSL1L, KATNIP, KAZALD1, KCNAB1, KCND1, KCNH2, KCNH3, KCNJ11, KCNMA1, KCNN2, KCNQ5, KCTD1, KCTD9, KDELR2, KDM1B, KDM3B, KDM5D, KGD4, KIAA0232, KIAA0513, KIAA0825, KIAA1614, KIAA1671, KIF13B, KIF16B, KIF5C, KISS1R, KLB, KLC2, KLF10, KLF13, KLF15, KLF3, KLF5, KLF8, KLF9, KLHDC8A, KLHL13, KLHL17, KLHL25, KLHL26, KLHL29, KLHL41, KLK15, KLK2, KLK3, KLK4, KLK7, KMT2C, KNSTRN, KPNA3, KRT15, KRT18, KRT7, KRT8, KRT80, KRTCAP3, KYAT1, L2HGDH, LACTB, LACTB2, LAD1, LAG3, LAMA1, LAMA5, LAMB1, LAMB3, LANCL2, LANCL3, LARP7, LARS1, LAS1L, LASP1, LAT2, LCMT1, LDHB, LDLRAD3, LEF1, LEO1, LFNG, LGALS3BP, LGALS8, LGMN, LGR6, LIFR, LIMA1, LIMD2, LIMK2, LIN52, LITAF, LLGL1, LMAN1, LMAN2, LMNA, LMO1, LMO3, LMO4, LONP1, LONRF1, LOXL1, LPAR3, LPCAT1, LPCAT4, LRATD2, LRCH1, LRFN1, LRFN4, LRP1B, LRP2BP, LRP8, LRRC20, LRRC26, LRRC28, LRRC37A3, LRRC49, LRRC56, LRRC59, LRRC8A, LRRFIP1, LRRK1, LSM2, LSS, LTB4R, LTBP1, LTBP3, LUM, LURAP1L, LUZP2, LY6G5C, LY6G6C, LYPD6B, LYPLA1, LZTS2, MACF1, MAD2L1, MAGEF1, MAGI1, MAGT1, MALL, MALT1, MAN1A1, MAN1B1, MAN2B1, MAN2B2, MANF, MAOA, MAP1A, MAP2K1, MAP2K6, MAP3K12, MAP3K14, MAP3K3, MAP4, MAP4K2, MAP6D1, MAP7D1, MAPK14, MAPK15, MAPKAPK2, MAPT, MARCKSL1, MAST4, MATN2, MAU2, MBD6, MBOAT2, MCC, MCCC2, MCF2L, MCUB, MDFI, MDFIC, MDGA2, MDH1, ME2, ME3, MECOM, MECR, MED12, MEF2C, MEGF6, MEIS1, MERTK, METTL26, METTL9, MEX3A, MFHAS1, MFSD2A, MFSD6, MGAT5B, MIA3, MICA, MICAL1, MICAL2, MICALL2, MID1, MIPEP, MISP, MLLT11, MLPH, MMAB, MME, MMGT1, MMP1, MMP10, MMP25, MMRN2, MOB3A, MOB3C, MOCOS, MOGAT1, MOGS, MORF4L2, MORN4, MORN5, MPC1, MPC2, MPHOSPH9, MPIG6B, MPND, MPRIP, MPV17L2, MRC2, MRFAP1, MROH7, MRPL11, MRPL17, MRPL2, MRPL24, MRPL36, MRPL39, MRPL4, MRPL42, MRPL43, MRPL50, MRPL55, MRPS15, MRPS16, MRPS18B, MRPS23, MRPS28, MRPS33, MRPS34, MRS2, MRTFB, MSMO1, MSX2, MT1F, MTCH2, MTCL1, MTDH, MTFMT, MTFR1, MTHFD1L, MTLN, MTMR11, MTMR9, MTPN, MTSS1, MTUS1, MUC1, MUC13, MUC15, MVD, MX1, MXRA8, MYADM, MYBL1, MYC, MYCBP, MYD88, MYDGF, MYEOV, MYH10, MYH14, MYH9, MYL9, MYLK2, MYO1B, MYO5B, MYOF, MZB1, MZT2A, NAA38, NAAA, NAALADL2, NAB1, NAB2, NADK2, NADSYN1, NAMPT, NANP, NAP1L1, NARS2, NAT1, NAT2, NAV2, NAXE, NBL1, NCAM2, NCAPD3, NCLN, NCOA2, NCOA5, NCOR2, NDE1, NDFIP2, NDRG4, NDUFA12, NDUFA3, NDUFAB1, NDUFAF2, NDUFAF3, NDUFAF8, NDUFB5, NDUFC2, NDUFS5, NDUFS8, NEBL, NECAP1, NECTIN1, NECTIN4, NEIL2, NEK10, NEK11, NEK4, NEK8, NELL2, NEMP2, NEURL1B, NFIC, NFIX, NHP2, NHS, NHSL3, NIBAN1, NIPAL2, NKAIN2, NKD1, NKPD1, NLGN3, NLGN4Y, NLN, NME1, NMI, NMT2, NOAZFP, NOLC1, NOMO1, NOP10, NOS3, NOTCH2, NOTCH3, NOVA1, NOX5, NOXA1, NPDC1, NPHP4, NPM3, NPNT, NPPC, NQO1, NQO2, NR1D2, NR2F1, NR5A2, NRARP, NRCAM, NRDC, NRP1, NRSN2, NSDHL, NSFL1C, NT5C2, NT5DC1, NT5DC3, NTAQ1, NTHL1, NTMT1, NTN4, NTNG1, NUAK2, NUCB2, NUDC, NUDT11, NUDT2, NUMA1, NUP93, NUS1, NUTF2, NWD2, OASL, OCIAD2, ODC1, ODF2L, OGDHL, OGFOD1, OGFRL1, ONECUT3, OR2L13, ORAI2, ORC5, ORMDL2, OSBPL5, OSGIN2, OSTC, OTOP3, OTUD6B, OTULIN, OVOL1, OXCT1, OXLD1, OXTR, P2RY2, P3H1, P3H4, P4HB, PA2G4, PAAF1, PABPC1, PABPC4L, PACS1, PACSIN1, PACSIN2, PAG1, PAICS, PAIP2B, PAK3, PAK4, PAN3, PAQR6, PARD3B, PARP10, PARP9, PARVB, PATJ, PATZ1, PAXX, PBDC1, PBRM1, PBX1, PBX2, PC, PCCB, PCDH10, PCDH12, PCDH17, PCDH18, PCDH7, PCDH9, PCDHA10, PCDHA2, PCDHA3, PCDHAC2, PCDHB13, PCDHB14, PCDHB15, PCDHB2, PCDHB4, PCDHGA10, PCDHGA4, PCDHGA7, PCDHGA9, PCDHGB1, PCDHGB3, PCED1B, PCGF5, PCID2, PCLO, PCNX2, PCYT1B, PDCD2L, PDCD4, PDCD5, PDE10A, PDE4B, PDE4D, PDE8B, PDGFB, PDHA1, PDHX, PDIA3, PDIA4, PDIA5, PDIA6, PDLIM7, PDP2, PDXP, PDZD7, PEA15, PEAK1, PEF1, PEG10, PELI2, PELI3, PELO, PER1, PER2, PER3, PERP, PEX26, PEX3, PEX5, PFDN2, PFKM, PGAP2, PGBD2, PGC, PGCKA1, PGM3, PGM5, PHACTR2, PHACTR3, PHACTR4, PHB1, PHF11, PHF14, PHF2, PHF21A, PHF7, PHF8, PHKA1, PHLDA2, PHLDA3, PI15, PIAS1, PIGK, PIGN, PIK3C2B, PIK3R3, PIM3, PIN1, PIP4P2, PIP5K1A, PITRM1, PITX1, PKP1, PLA2G12A, PLA2G4E, PLA2G5, PLAC1, PLBD1, PLCB4, PLCH2, PLCL1, PLCXD3, PLD2, PLD6, PLEC, PLEKHA6, PLEKHA7, PLEKHB2, PLEKHF1, PLEKHG2, PLEKHG3, PLEKHG4, PLEKHH2, PLEKHM1, PLEKHN1, PLEKHO1, PLK2, PLOD3, PLPP5, PLPPR1, PLSCR1, PLSCR4, PLXDC2, PLXNA3, PLXNB2, PM20D2, PMM1, PMPCA, PNPLA7, PNPO, PNPT1, PODXL2, POF1B, POGLUT3, POGZ, POLD2, POLD4, POLG, POLR2E, POLR2G, POLR3D, POLR3E, POLR3G, POLR3K, POLRMT, POMGNT2, POMP, POPDC3, POU3F2, POU6F2, PPA1, PPFIBP1, PPFIBP2, PPIB, PPL, PPM1H, PPM1K, PPM1L, PPM1N, PPP1CB, PPP1R12C, PPP1R13B, PPP1R14B, PPP1R15A, PPP1R15B, PPP1R18, PPP2CB, PPP2R2C, PPP2R5D, PPP4R3A, PPP4R4, PPTC7, PRADC1, PRDX6, PREB, PRELID1, PRELID2, PRELID3B, PREP, PREX2, PRICKLE4, PRKAB2, PRKAR2A, PRKCD, PRKD1, PRKG1, PRKG2, PRKX, PRMT1, PROB1, PROM2, PRPS1, PRR15L, PRRC1, PRRG1, PRRX2, PRSS23, PRSS8, PRTFDC1, PSD3, PSMA1, PSMA5, PSMA7, PSMB2, PSMB6, PSMC4, PSMD1, PSMD11, PSMD13, PSMD3, PSMD8, PSMG1, PTAFR, PTCH1, PTCH2, PTGER4, PTGES2, PTGES3, PTN, PTPN12, PTPN13, PTPN14, PTPN21, PTPRD, PTPRJ, PUM3, PYCR1, PYGB, PYGL, QPCTL, QRICH2, QSOX1, QSOX2, RAB11FIP1, RAB12, RAB27B, RAB28, RAB34, RAB36, RAB3A, RAB3B, RAB3IP, RAB4A, RABAC1, RADIL, RAET1L, RAG1, RALYL, RANBP10, RAPGEF3, RAPGEF5, RARB, RARG, RASD1, RASGEF1A, RASGEF1B, RASIP1, RASL10A, RASSF8, RBBP8NL, RBM11, RBM20, RBM22, RBM3, RBM47, RBM6, RBPMS, RCAN2, RCAN3, RCBTB2, RCN2, RCN3, RD3, RDH11, RDH5, REEP6, RERE, RESF1, RFC3, RFK, RFLNB, RFNG, RFT1, RGCC, RGL2, RGMA, RGMB, RGS2, RGS7BP, RHBDF2, RHOB, RHOU, RHOV, RIBC2, RIGI, RIMS1, RIMS2, RIN1, RIN2, RMDN2, RMND5A, RND3, RNF103, RNF138, RNF14, RNF150, RNF19A, RNF43, ROBO1, ROBO2, ROR1, RORB, RPAP1, RPF2, RPIA, RPL26L1, RPL36AL, RPL39L, RPN1, RPN2, RPS6KA2, RPS6KA5, RPUSD3, RRAGB, RRBP1, RRM2B, RSAD2, RTL10, RTL5, RTN1, RTN4RL2, RUMY1, RUMY4, RUSC1, RUVBL1, RUVBL2, RWDD4, RXRA, S100A1, S100A10, S100A13, S100P, S1PR5, SAAL1, SACK1E, SAFB, SAFB2, SAMD11, SAMD4B, SAMD5, SAMD9, SAMM50, SAR1B, SAT1, SAXO3, SC5D, SCAP, SCARA3, SCARB1, SCGB1D2, SCIN, SCML1, SCN2A, SCUBE2, SCYL3, SDC1, SDC4, SDF2L1, SDHAF3, SDR16C5, SEC11C, SEC13, SEC22C, SEC24C, SEC24D, SEC61A1, SEC61B, SEC61G, SEC63, SELENBP1, SELENOI, SELENOK, SELENOS, SELENOT, SEMA3B, SEMA3C, SEMA3E, SEMA3F, SEMA4A, SEMA5A, SERINC2, SERINC5, SERP1, SERPINB5, SERPINF2, SERTAD1, SESTD1, SETD1B, SETD3, SETD7, SETMAR, SF3B5, SFMBT1, SFN, SFXN2, SFXN4, SGMS2, SGPL1, SGPP1, SGPP2, SGSH, SGSM2, SGTB, SH2B3, SH2D3A, SH2D4A, SH2D5, SH3BP2, SH3PXD2A, SHANK2, SHC2, SHOC2, SHROOM3, SIGLEC10, SIGMAR1, SIL1, SIMC1, SIX5, SKIC8, SLAIN1, SLC11A1, SLC12A2, SLC15A2, SLC16A3, SLC16A9, SLC19A2, SLC1A2, SLC1A3, SLC20A2, SLC22A31, SLC23A1, SLC25A1, SLC25A11, SLC25A15, SLC25A17, SLC25A20, SLC25A21, SLC25A23, SLC25A30, SLC25A33, SLC25A39, SLC25A4, SLC26A3, SLC27A1, SLC27A5, SLC29A1, SLC29A2, SLC2A14, SLC31A1, SLC33A1, SLC33A2, SLC34A3, SLC35B1, SLC35D4, SLC35E2B, SLC35F1, SLC36A1, SLC37A1, SLC38A4, SLC39A7, SLC39A8, SLC43A1, SLC44A2, SLC47A2, SLC4A7, SLC50A1, SLC52A3, SLC5A12, SLC67A1, SLC6A15, SLC6A20, SLC6A3, SLC7A5, SLC8B1, SLC9A1, SLC9A8, SLC9D1, SLCO1A2, SLCO4A1, SLCO5A1, SLF1, SLFN5, SLIRP, SLIT3, SLITRK6, SLTM, SMAD1, SMAD3, SMAD7, SMG6, SMG9, SMIM10L2B, SMIM11, SMIM24, SMIM29, SMIM5, SMPDL3A, SMPDL3B, SNAPC1, SNAPC3, SNCAIP, SNCG, SND1, SNRNP25, SNRPA1, SNRPD2, SNRPG, SNTB2, SNX25, SNX30, SOCS2, SOD1, SOD2, SORBS2, SORD, SORL1, SOSTDC1, SOX12, SOX13, SOX2, SOX4, SOX7, SOX9, SP100, SP110, SP140L, SP3, SPART, SPATA13, SPATA18, SPATA2, SPATA20, SPATA33, SPATA9, SPATC1L, SPATS2L, SPCS1, SPCS3, SPDEF, SPESP1, SPG21, SPINK2, SPINT1, SPOCK2, SPRED2, SPRY3, SPRYD7, SPSB1, SPTAN1, SPTB, SPTBN5, SPTSSA, SPTSSB, SPX, SQLE, SRD5A1, SRGAP1, SRGAP3, SRI, SRM, SRP68, SRP72, SRPK1, SRPK2, SRPK3, SRPRA, SRPRB, SRRD, SSBP2, SSBP3, SSC4D, SSH3, SSR1, SSR3, SSR4, SSTR5, SSUH2, ST13, ST3GAL1, ST3GAL4, ST3GAL6, ST6GALNAC1, ST6GALNAC2, ST6GALNAC4, STAB2, STAC, STAT6, STC2, STEAP1, STEAP2, STEAP3, STEAP4, STIM1, STIM2, STIP1, STK10, STK17A, STK17B, STK26, STK32C, STK38L, STMND1, STRADB, STRAP, STT3A, STT3B, STX3, STXBP5L, STYX, STYXL1, SUB1, SUN2, SURF1, SURF4, SUSD1, SVIL, SWI5, SWT1, SYBU, SYNE1, SYNE2, SYNE4, SYNGR3, SYNJ1, SYNM, SYNPO, SYT12, SYT15, SYTL1, SYTL2, SYTL5, TAB3, TACC1, TACC2, TADA3, TAF11, TAF1A, TAF8, TAFA4, TAP1, TAPBP, TAPBPL, TAS2R20, TAS2R4, TAS2R5, TAX1BP1, TBC1D31, TBC1D4, TBCA, TBCEL, TBX3, TCF24, TCF4, TCP1, TEAD1, TEAD2, TEF, TENM3, TEP1, TERT, TESC, TET2, TET3, TEX2, TEX30, TFAP2A, TFB1M, TFEB, TGFA, TGFB1I1, TGFB3, TGFBI, TGFBR2, TGM2, THOC3, THSD7A, TIA1, TIGD3, TIMM10, TIMM21, TIMM8B, TINCR, TIPARP, TJP1, TKT, TKTL1, TLCD4, TLDC2, TLE1, TLE2, TLE3, TLE5, TM2D2, TM2D3, TM4SF1, TMC1, TMC5, TMC6, TMC7, TMCC3, TMED10, TMED2, TMED3, TMED4, TMED5, TMED9, TMEFF2, TMEM100, TMEM120A, TMEM120B, TMEM121B, TMEM126B, TMEM131L, TMEM132A, TMEM141, TMEM147, TMEM14A, TMEM150C, TMEM151A, TMEM160, TMEM161A, TMEM183A, TMEM184A, TMEM203, TMEM208, TMEM210, TMEM214, TMEM37, TMEM38B, TMEM41B, TMEM44, TMEM52, TMEM63C, TMEM64, TMEM68, TMEM79, TMEM87B, TMEM94, TMEM98, TMSB10, TMSB4X, TMTC1, TMX2, TNFAIP2, TNFAIP3, TNFAIP8, TNFRSF10B, TNFRSF12A, TNFRSF14, TNFRSF19, TNFRSF25, TNFSF15, TNK1, TNK2, TNNC1, TNNT1, TNRC18, TNRC6C, TNS1, TNS2, TNS4, TOB1, TOB2, TOMM20, TOMM34, TOR1B, TOX, TPBG, TPD52, TPM1, TPRG1, TPST1, TPST2, TRAF7, TRAP1, TRAPPC4, TRERF1, TRIM24, TRIM3, TRIM36, TRIM66, TRIM68, TRIP13, TRIP6, TRMT112, TRPM4, TRPS1, TRPV6, TSC2, TSC22D1, TSC22D3, TSEN15, TSLIG1, TSPAN1, TSPAN10, TSPAN13, TSPAN15, TSPAN33, TSPAN8, TSPOAP1, TSPYL2, TTC3, TTC6, TTC7B, TTF2, TTLL12, TTN, TTYH3, TUBA3D, TUBA3E, TUBA4A, TUBB2A, TUBB4A, TUFM, TULP4, TUSC2, TUSC3, TUT1, TUT7, TXNDC16, TYRP1, UAP1, UBA7, UBAC2, UBE2G1, UBE2J1, UBE2M, UBE2N, UBE2V2, UBQLN4, UBTF, UCHL5, UCK2, UCP3, UGDH, UGT2B11, UGT2B15, UGT2B28, UGT8, UNC13D, UNC5A, UNC5C, UNC93B1, UQCC2, UQCC6, UQCR10, UQCR11, UQCRQ, URI1, USP14, USP39, USP4, USP46, USP5, USP54, UTRN, UTS2B, VASP, VAV2, VAV3, VCAN, VCF1, VCP, VDAC1, VDAC2, VDAC3, VEGFC, VGLL4, VIL1, VIPR1, VKORC1, VKORC1L1, VMA21, VPS13B, VPS13D, VPS26B, VPS37B, VRK1, VRK3, VWA7, VXN, WARS1, WDR41, WDR47, WDR6, WDR72, WDR89, WFIKKN1, WIPI1, WLS, WNT9A, WWC1, WWP1, XK, XKRX, XPO5, XPO6, XPOT, XPR1, XRCC3, YAP1, YIF1A, YIF1B, YIPF3, YRDC, ZBBX, ZBED1, ZBED3, ZBED5, ZBTB12, ZBTB14, ZBTB16, ZBTB18, ZBTB40, ZBTB42, ZC3H4, ZC3H7B, ZCCHC12, ZDHHC1, ZDHHC14, ZDHHC9, ZFAND1, ZFAND5, ZFHX3, ZFHX4, ZFP36L1, ZFP36L2, ZFTA, ZFX, ZFYVE21, ZG16B, ZIC1, ZIC5, ZMAT1, ZMIZ1, ZMYM4, ZMYND11, ZMYND15, ZNF117, ZNF189, ZNF195, ZNF219, ZNF236, ZNF251, ZNF268, ZNF281, ZNF335, ZNF358, ZNF384, ZNF425, ZNF436, ZNF444, ZNF462, ZNF467, ZNF493, ZNF518B, ZNF532, ZNF589, ZNF596, ZNF608, ZNF624, ZNF652, ZNF662, ZNF703, ZNF704, ZNF706, ZNF713, ZNF804A, ZNG1A, ZNRD2, ZNRF3, ZSCAN30, ZSCAN31, ZSCAN9

Column: 41467_2021_26612_MOESM4_ESM.xlsx-SupplementaryData2-DEgenes_AD1D-GeneID
Caption: we identified genes that displayed differential regulation by KLF5 and/or ligand-activated AR (Supplementary Data **2**)  Supplementary Data 2
Genes (687): A4GALT, ABCA2, ABCB8, ABCC4, ACOT11, ACSS2, ADAM15, ADAMTS4, ADGRA2, ADGRB2, ADGRE5, ADGRG2, AGPAT4, AGR2, AHDC1, AHNAK, AIDA, AJUBA, AK7, AKR1B10, AKR7A3, ALDH1A1, ALDH1L2, ALDH3B1, ALDH4A1, ALOX15B, ALPG, ALPK1, ALS2CL, AMZ1, ANTXR1, ANXA1, ANXA11, AP2A1, APEH, APLP1, APOD, APOL3, AQP3, ARAP3, ARHGAP10, ARHGDIG, ARHGEF10L, ARHGEF28, ARL16, ARL6IP1, ARL8B, ARMC12, ARSI, ASAP3, ATG12, ATG16L2, ATL3, ATOSB, ATP1A1, ATP2A3, ATP2B4, ATP8B3, AZGP1, B3GALNT1, B3GALT4, BCAT2, BCORL1, BEST2, BGN, BIRC3, BLVRA, BLVRB, BMPR1B, BSPRY, BST2, BTNL9, C11orf58, C3, CALHM2, CAMTA2, CAND2, CAPG, CAPN1, CARD19, CBLC, CBX3, CCK, CCNB1, CCNP, CD109, CD164L2, CD44, CD6, CDA, CDC14A, CDCA7, CDH15, CDH3, CDK16, CEACAM16, CELSR2, CEP135, CES3, CHRM3, CHRNA10, CHRNA4, CHST15, CHST2, CILP2, CIMIP2B, CKMT1B, CLDN4, CLDN7, CLIC1, CLIC3, CNOT7, COASY, COG3, COL6A1, COL6A2, CORO6, COX6B2, CPNE4, CPT1C, CPXM1, CRCP, CREB3L1, CREB5, CRYAB, CSNK1G1, CSPG4, CSRNP2, CSTPP1, CTSB, CUEDC2, CYB5R3, CYP1B1, CYP2S1, CYP3A5, CYP4B1, CYP4F12, CYP4F22, CYP4F3, DCAF13, DCPS, DDX10, DENND2D, DENND3, DGAT1, DGKA, DGKQ, DHRS3, DHX9, DLL1, DMKN, DNAH2, DNAJA1, DNAJB9, DNAJC2, DNASE2, DNHD1, DOCK6, DOK3, DOP1A, DPH3, DQX1, DSG2, DSP, EAF2, ECD, EDNRA, EEF2K, EFNB1, EFS, EGR1, EHBP1L1, EHD2, EIF2B4, EIF3J, EIF4E, EIF4G2, EIF5, ELAPOR1, ELFN1, ELL2, ELMO3, ELOVL3, EML2, EMP1, EMP2, EMP3, ENO2, ENPP1, ENTPD2, ENTPD8, ENY2, EPB41L1, EPB41L4B, EPHA8, ERBB2, ERBB3, ERN1, ERRFI1, ETNK2, FA2H, FAABTP, FADS6, FAIM, FAIM2, FAM114A1, FAM13B, FAM151B, FAM241B, FBLIM1, FBN3, FBXO27, FCHO1, FGFBP1, FHDC1, FIBCD1, FLNC, FMO5, FOS, FRY, FSD1, FSTL3, FXYD3, GADD45A, GALNT12, GAR1, GARIN5A, GDAP1, GFPT2, GFY, GGT1, GIPC3, GIPR, GJB1, GJB3, GLRX2, GOSR2, GPR108, GPR153, GPRC5A, GPX2, GRB7, GRIP2, GRK2, GRN, GSN, GSTM3, GUCY1B1, GUCY2D, GYG2, H2BC21, HBQ1, HECTD3, HES2, HEY1, HEYL, HHIPL2, HIP1, HLA-E, HLA-F, HNRNPA3, HNRNPH1, HNRNPU, HR, HS3ST6, HSD17B8, HSH2D, HSPA8, HSPB8, HSPG2, HYAL1, IDE, IFI27L2, IFRD1, IGFBP6, IL1RN, INAVA, INPP1, INPP5J, INSYN1, IQCB1, IQSEC2, IRF2, IRF5, ITGA3, ITGA5, ITGA7, ITGB4, ITM2C, ITPR3, JAK3, JUNB, KALRN, KASH5, KCNH3, KCNIP3, KCNJ11, KCNN1, KCNS3, KIF12, KIF17, KIF21B, KIRREL2, KITLG, KLF13, KLF5, KLK1, KLK10, KLK11, KLK13, KLK14, KLRG2, KPNA1, KPNA5, KRT14, KRT15, KRT16, KRT19, KRT6A, KRTCAP3, LAMB2, LAMB3, LANCL2, LANCL3, LASP1, LBH, LFNG, LGALS1, LGALS7, LGALS7B, LGI2, LLGL1, LMNA, LMTK3, LPAR5, LPCAT4, LRP10, LRRC10B, LRRC20, LRRK1, LTBP4, LY6E, LYNX1, MAP3K6, MAP3K8, MAP4, MAP4K2, MAPK11, MAPK13, MAPK4, MARCKSL1, MAST1, MBOAT2, MCUB, MDFI, MEF2D, MEIOB, METTL25B, MEX3A, MGST3, MICA, MIEN1, MISP, MISP3, MLKL, MMP15, MPIG6B, MPP2, MRC2, MSN, MUC13, MUC3A, MUC5B, MVP, MYADM, MYEOV, MYH14, MYO18A, MYO1A, MYORG, MYRF, NBPF1, NDUFC2, NECTIN4, NEDD9, NEO1, NEURL1B, NFKB2, NGEF, NGFR, NHSL3, NIBAN2, NIFK, NINJ1, NIPAL3, NIPSNAP1, NKX3-1, NLRC5, NLRX1, NOD2, NOTCH3, NOTUM, NPAS2, NPHS1, NR2F1, NRP1, NRSN2, NUCB1, NUMA1, NXPH3, NYAP1, ODAD1, ODAD3, OGDH, OLFML2A, ORC5, OSBPL7, OXCT1, P4HTM, PCCB, PDGFA, PDIA5, PEA15, PER2, PFKP, PHF14, PHYHIP, PITPNM1, PITPNM3, PKP1, PLCB3, PLCD3, PLCL1, PLEK2, PLEKHG6, PLLP, PLP2, PLPP2, PLXDC2, POC5, POF1B, POGLUT1, POLD4, POLR3C, POM121L2, POU2F3, POU3F1, PPL, PPM1J, PPM1N, PPP1R12C, PPP1R1B, PPP1R9B, PREX2, PRICKLE3, PRKAB1, PRKCG, PRODH, PROM2, PRRX2, PRSS8, PSMA2, PSMG1, PTGDS, PTGS1, PTH2, PTK6, PTK7, PTP4A3, PTPN6, PTPRF, PTPRU, PUS7, PXN, PYGL, QRICH2, RAB11FIP1, RAB26, RABAC1, RAPGEFL1, RARG, RASA3, RASAL1, RASGEF1A, RASGRP2, RASSF1, RASSF3, RBMX, RCBTB2, RGCC, RGS11, RGS2, RINT1, RLIG1, RMDN2, RORB, RORC, RPAP1, RPS6KA1, RPS6KC1, RTKN2, RTN2, RWDD1, RYR1, S100A10, S100A11, S100A14, S100A16, S100A2, S100A4, S100A6, S100P, SAFB, SAFB2, SALL2, SC5D, SCGB2A2, SCUBE1, SDC3, SDC4, SDCBP2, SDHA, SEL1L3, SEMA3D, SEMA4B, SEMA6B, SERINC2, SERPINB5, SETD9, SFN, SGCA, SGSM1, SH2D5, SH3BGRL3, SHC1, SHISA7, SHKBP1, SIDT2, SIPA1, SIRPA, SIRT3, SLC15A2, SLC17A7, SLC25A23, SLC27A1, SLC2A10, SLC2A14, SLC2A4, SLC35E3, SLC35F2, SLC38A3, SLC43A1, SLC44A4, SLC46A3, SLC52A3, SLC66A2, SLC67A1, SLC7A8, SLITRK6, SLPI, SMC1B, SMIM10L2A, SMIM10L2B, SMIM14, SMIM24, SMPD3, SNCG, SOCS2, SP100, SPDYC, SPHK1, SPTBN4, SREBF2, SRPRB, SRRM3, SSR3, ST3GAL4, ST6GALNAC1, ST6GALNAC4, ST6GALNAC6, STAB1, STARD10, STARD4, STIM1, STN1, STOM, STXBP5L, SUPT20H, SURF2, SUSD2, SYNC, SYNCRIP, SYT5, SYT7, SYTL2, SYTL5, TACC2, TAF9B, TARS2, TCEA3, TDRKH, TECR, TENT5B, TERF2IP, TEX10, TEX35, TGFA, TGM3, THOC1, THSD7A, TIA1, TIMCC, TIMP1, TINAGL1, TINCR, TJP3, TK2, TLDC2, TMBIM1, TMC8, TMEM171, TMEM92, TMEM94, TMEM97, TMT1B, TNFAIP2, TNNC1, TNNI3, TNNT1, TNS4, TOP1, TOX, TPPP, TRA2A, TRAF7, TRAP1, TRIM29, TRIM49B, TRIM7, TRMU, TSHZ3, TSPAN1, TSPAN4, TSPYL4, TTC39A, TUBB4A, TXNL1, TYW5, UBE2F, UBE2J1, UBE2N, UFD1, UNC5B, UTS2B, VAMP7, VASP, VAV1, VMA12, VPS37C, VSIG10L, VSIR, VWA7, WASF2, WDTC1, WIPI1, WNT7B, WNT9A, XBP1, YBX2, ZBTB7B, ZDHHC6, ZFAND5, ZFP36, ZFR, ZG16B, ZNF185, ZNF195, ZNF22, ZNF385A, ZNF385B, ZNF473, ZNF708, ZNF710, ZNF75A, ZNF860, ZNHIT6, ZSWIM4
